Paper: PMC9873981 (part 5 of 20)
Gene lists read by software from the paper's tables and supplementary files (Rummagene). Names were converted to human gene symbols, whatever the organism studied; row order is not kept.

Column: mmc6.xlsx-BrM74-gene
Genes (1981): AAAS, AARS1, ABCA7, ABCC8, ABCF1, ABHD15, ABHD17A, ABHD3, ABHD8, ABI2, ABI3, ABRACL, ACAP1, ACAP2, ACAT1, ACOT1, ACOT2, ACOT4, ACOT6, ACTB, ACTN4, ACTR10, ACYP1, ADA2, ADAM10, ADAM32, ADAMTS15, ADAMTS8, ADAMTSL4, ADAP2, ADAT3, ADD3, ADGRB1, ADGRE5, ADGRL1, ADI1, ADISSP, ADK, ADM5, ADPRS, ADRA2C, AFF4, AFTPH, AGBL2, AGO3, AHNAK, AIMP2, AKAP17A, AKIRIN2, ALDH16A1, ALDH6A1, ALDH7A1, ALDOA, ALG1L2, ALKBH4, ALLC, ALOXE3, ALS2CL, AMBP, AMD1, AMELY, AMH, AMHR2, AMN1, AMT, AMY2A, ANAPC16, ANAPC7, ANGPT4, ANGPTL4, ANGPTL8, ANKHD1, ANKHD1-EIF4EBP3, ANKLE1, ANKRD12, ANKRD13B, ANKRD13C, ANKRD24, ANKRD34A, ANKRD35, ANKRD44, ANKRD52, ANKRD61, ANO8, ANP32E, ANXA2R, ANXA9, AP1G1, AP1M1, AP1M2, AP3D1, AP3M1, AP4S1, AP5S1, APBB3, APH1A, APOBEC1, APOO, AQP1, ARF4, ARF6, ARHGAP27, ARHGAP35, ARHGAP45, ARHGEF18, ARHGEF6, ARID1A, ARID4A, ARID4B, ARID5B, ARIH2, ARL2, ARMC12, ARMC7, ARMH2, ARNT, ARPC1B, ARPC3, ASCC1, ASF1B, ASGR1, ASGR2, ASH1L, ASL, ASMT, ASMTL, ASPHD1, ASPRV1, ASXL1, ATAD2B, ATAD5, ATAT1, ATCAY, ATF7IP, ATG4D, ATM, ATP13A1, ATP2A2, ATP2B1, ATP5F1A, ATP5F1B, ATP5F1D, ATP5F1E, ATP5IF1, ATP5MC1, ATP5MG, ATP5PD, ATP6V0E1, ATP6V1G2, ATP6V1G3, AURKB, AXL, B2M, B3GAT1, B3GAT3, B3GNT3, BABAM1, BAG4, BATF2, BAZ1A, BAZ2A, BAZ2B, BBIP1, BBOF1, BBS5, BCAT2, BCKDK, BCL2L12, BCL7B, BHLHA9, BICRAL, BIK, BIN2, BIRC2, BIRC3, BMPR2, BNIPL, BOLA2, BOLA2-SMG1P6, BOLA2B, BOLA3, BORCS6, BPY2, BPY2B, BPY2C, BRCA1, BRK1, BRME1, BSCL2, BTBD2, BTG1, BTLA, BUD23, BUD31, BYSL, BZW1, C10orf62, C11orf98, C12orf76, C16orf54, C19orf53, C19orf67, C1QL4, C1QTNF4, C1orf54, C1orf56, C1orf94, C2orf42, C3, C3orf62, C4A, C4B, C4B_2, C6orf136, C6orf15, C9orf78, CA12, CA14, CACNA1B, CAMLG, CAP1, CAPN12, CARF, CARHSP1, CASC3, CASP10, CASP8, CAV3, CAVIN1, CBARP, CBLB, CBX1, CBX3, CBY3, CC2D1A, CC2D1B, CCAR1, CCDC117, CCDC120, CCDC124, CCDC159, CCDC163, CCDC62, CCDC87, CCHCR1, CCL1, CCL13, CCL24, CCL26, CCL3, CCL3L1, CCL3L3, CCL4L1, CCL4L2, CCNB1, CCND3, CCNE2, CCS, CCT4, CCZ1, CD164L2, CD200, CD22, CD276, CD2BP2, CD320, CD3D, CD3E, CD3G, CD44, CD53, CD55, CD69, CD70, CD99, CDC123, CDC16, CDC25B, CDC25C, CDC37, CDC42EP2, CDC42EP5, CDC42SE1, CDC42SE2, CDIPT, CDK17, CDK2, CDK2AP1, CDKL3, CDKN2D, CDR2, CDSN, CDY1, CDY1B, CDY2A, CDY2B, CELF1, CELF4, CENPB, CENPK, CENPL, CEP19, CEP68, CEP95, CEP97, CERS2, CERS4, CFAP210, CFAP251, CFAP99, CFHR1, CFHR3, CFL2, CFLAR, CGAS, CHAMP1, CHEK2, CHGA, CHP1, CIART, CIB1, CIB3, CLEC12A, CLEC12B, CLEC1A, CLEC1B, CLEC2A, CLEC2B, CLEC2D, CLEC7A, CLEC9A, CLIC4, CLIP1, CLK1, CLN8, CLSTN1, CLTC, CMTM6, CNBP, CNPY2, COL22A1, COL8A2, COL9A2, COLEC11, COMMD3, COMMD4, COMP, COPS4, COQ10A, COQ10B, COQ5, CORO1A, CORO6, COX20, COX6A1, CPNE1, CPT1C, CRB3, CRCT1, CREB3L3, CREB3L4, CREBBP, CREBL2, CRK, CRLF2, CRLF3, CRTC2, CRTC3, CRX, CRYBB2, CRYZL1, CS, CSE1L, CSF2RA, CSKMT, CSMD2, CSNK1E, CSNK1G2, CSPG5, CSRNP2, CST1, CST3, CST4, CST9, CSTF3, CT45A3, CTAGE15, CTC1, CTCF, CTDSP1, CTDSPL2, CTNNBIP1, CTSF, CTSK, CTSS, CTSZ, CTXND2, CUL3, CWH43, CXCL14, CXCR4, CXCR5, CXorf58, CYP20A1, CYP21A2, CYP2E1, CYP2S1, CYTH1, CYTH3, CYTIP, DAPK3, DARS2, DAZ1, DAZ2, DAZ3, DAZ4, DAZAP2, DCAF15, DCTPP1, DDA1, DDHD2, DDIT4, DDX11, DDX17, DDX19A, DDX21, DDX28, DDX39A, DDX39B, DDX3X, DDX3Y, DDX43, DDX5, DDX50, DDX6, DEFB103A, DEFB103B, DEFB104A, DEFB104B, DEFB105A, DEFB105B, DEFB106A, DEFB106B, DEFB107A, DEFB107B, DEFB109B, DEFB130A, DEFB130B, DEFB4A, DEFB4B, DEGS1, DEMA1, DENND10, DENND1C, DENND4B, DENND5A, DENND6A, DENR, DGKA, DHH, DHRSX, DHTKD1, DHX30, DHX40, DHX57, DIRAS3, DLG4, DLGAP2, DMBT1, DMXL1, DNA2, DNAAF10, DNAAF2, DNAH12, DNAH7, DNAI7, DNAJB1, DNAJB7, DNAJC18, DNAJC22, DNAJC28, DNAJC30, DNAJC8, DNAL1, DOC2A, DOC2B, DOCK6, DONSON, DOT1L, DPEP2NB, DPF2, DPM2, DPPA3, DPPA5, DPY19L4, DPY30, DRD2, DRD5, DRG1, DSN1, DUS2, DUSP16, DUSP21, DUX4, DXO, DYNC2I2, DYNLL1, DYNLT1, EAPP, EBI3, EBLN1, ECH1, ECM1, ECSCR, EEF1A1, EEF1AKMT2, EEF1G, EEF2, EEF2K, EEIG1, EFCAB13, EFCAB5, EGR1, EIF1AX, EIF1AY, EIF2A, EIF2AK1, EIF2B2, EIF2S3, EIF3B, EIF3J, EIF3K, EIF4EBP3, EIF4ENIF1, EIF5, EIF5A, ELF1, ELF2, ELOA, EME2, EML2, EML3, ENAM, ENSA, EP300, EPC1, ERAP1, ERBB3, ERCC1, ERGIC3, ERICH1, ERMN, ERO1A, ERP29, ESCO1, ESPL1, ESYT1, ETFBKMT, ETFRF1, ETS1, EVI2A, EVI2B, EVPLL, EXD1, EXOSC6, EXTL2, EYA3, EZR, FAABTP, FAHD1, FAM117B, FAM135B, FAM161A, FAM177A1, FAM180B, FAM186A, FAM187B, FAM193A, FAM216A, FAM220A, FAM32A, FAM53C, FAM78A, FAM86B1, FAM86B2, FAM90A10, FAM90A26, FAM90A7, FAN1, FANCD2, FANCD2OS, FANCE, FASTKD1, FBXL18, FBXL20, FBXL22, FBXO25, FBXO28, FBXO43, FBXO45, FCGR2A, FCGR3A, FCGRT, FCN3, FDPS, FDX2, FEM1A, FGD6, FGF21, FGFR4, FIMP1, FKBP5, FKRP, FLT3LG, FMC1, FNBP1, FNBP4, FOSB, FOXO1, FOXP3, FRAT1, FRAT2, FRG2, FRG2B, FRMD1, FRMD8, FSCN1, FUS, FUT1, FXYD1, FXYD5, FXYD7, G3BP2, GABPB1, GABPB2, GADD45B, GAGE10, GAGE12B, GAGE12D, GAGE12F, GAGE12G, GAGE12I, GAGE12J, GAGE13, GAGE2D, GAGE2E, GAGE4, GAGE5, GAGE6, GAGE7, GAGE8, GAL3ST4, GALM, GALNT5, GANAB, GARIN3, GART, GATAD2B, GATC, GCH1, GDF3, GDF9, GDPD3, GDPGP1, GEMIN2, GEMIN6, GFI1, GFRA3, GFY, GGA3, GGPS1, GGTLC2, GGTLC3, GHRHR, GIMAP2, GIMAP4, GIMAP6, GIMAP7, GINM1, GIPC1, GIT1, GJA9, GJB1, GLDC, GMEB1, GMIP, GMNN, GNG3, GNGT2, GNL1, GOLGA6D, GOLGA6L6, GOLGA6L9, GOLPH3L, GP9, GPC2, GPCPD1, GPKOW, GPN3, GPR108, GPR137C, GPR160, GPR174, GPR18, GPR183, GPR3, GPR4, GPS2, GPX1, GPX4, GRAP2, GRAPL, GRB2, GRIPAP1, GRSF1, GSPT1, GTF2H2, GTF2H2C, GTF2H2C_2, GTF2I, GTPBP3, GTPBP6, H1-3, H1-4, H1-6, H2AC6, H2AC7, H2AC8, H2AZ2, H2BC4, H2BC5, H2BC6, H2BC7, H2BC8, H2BC9, H3-3A, H3-5, H3C4, H3C6, H3C7, H4C3, H4C4, H4C5, H4C6, H4C7, HACD3, HAGH, HAMP, HAUS1, HAVCR2, HCAR1, HCAR2, HCAR3, HEATR4, HECA, HECTD1, HELZ, HES5, HES7, HFE, HILPDA, HINT1, HIRIP3, HJV, HLA-E, HLA-F, HMGB4, HNRNPA2B1, HNRNPA3, HNRNPC, HNRNPD, HNRNPH1, HNRNPH3, HNRNPLL, HNRNPM, HNRNPU, HNRNPUL2, HOGA1, HORMAD1, HPD, HPS6, HSCB, HSD17B14, HSFY1, HSFY2, HSH2D, HSPA6, HVCN1, HYCC2, ICA1L, ICAM1, ICAM3, ICAM4, ICAM5, IFI30, IFNAR1, IFNAR2, IFNGR2, IFT81, IGFALS, IGLL5, IGSF9B, IKZF1, IKZF4, IL10RB, IL23A, IL27RA, IL3RA, IL6ST, IL9R, ILF3, INO80, INO80E, INPP5D, INSL3, INSL5, INSR, INSYN1, INTS14, INTS2, INTS3, INTS5, INTS8, IPO7, IQGAP1, IRAG2, IRF3, IRX1, ISY1, ISY1-RAB43, ITGA10, ITGAL, ITGB1BP2, ITM2B, IZUMO1, IZUMO4, JAK3, JCHAIN, JMJD1C, JPT1, JSRP1, JTB, KANK2, KANK3, KANSL1, KASH5, KAT5, KAT6A, KAT8, KATNA1, KATNAL1, KBTBD4, KCND1, KCNJ12, KCNJ18, KCNJ4, KCNMB3, KCNRG, KCTD11, KCTD13, KCTD2, KCTD20, KDELR3, KDM2B, KDM3B, KDM5D, KEAP1, KHDC3L, KHDRBS1, KIF12, KIF1B, KIF22, KIF3B, KIFBP, KLB, KLF16, KLF2, KLF3, KLF6, KLHDC1, KLHDC2, KLHL15, KLHL20, KLHL24, KLHL36, KLHL41, KLHL5, KLHL6, KLLN, KLRB1, KLRC1, KLRC2, KLRD1, KLRF1, KLRF2, KMT2A, KMT2E, KMT5A, KNTC1, KRI1, L2HGDH, LAIR2, LAMTOR4, LARP4, LASP1, LASP1NB, LATS1, LBHD1, LCE2C, LCE2D, LCE3A, LCE3B, LCE3C, LCE3D, LCE3E, LCE5A, LDHA, LEAP2, LEFTY2, LENG8, LENG9, LEO1, LETMD1, LGALS4, LGALS7, LGALS7B, LGALS9C, LIAS, LIMA1, LIMK2, LIN54, LINC02210-CRHR1, LINGO3, LIPK, LIPN, LITAF, LIX1L, LMBR1L, LMNB2, LMX1A, LOC102724197, LOC110384692, LOC112694756, LPAR2, LPAR6, LRFN2, LRIF1, LRR1, LRRC37A2, LRRC39, LRRC40, LRRC8B, LRRC8C, LRRN4CL, LRWD1, LSM7, LSR, LTBP3, LYRM7, LYSMD1, LZIC, MAG, MAMSTR, MAN2C1, MANBA, MAP2K2, MAP2K3, MAP3K12, MAP3K6, MAPK1IP1L, MAPK3, MAPKAPK5, MAPT, MARCHF2, MARCHF7, MAS1L, MASTL, MATR3, MAVS, MAZ, MBLAC1, MBNL1, MCAT, MCCD1, MCHR1, MCL1, MED1, MED18, MED20, MED7, MEF2A, MEIOB, MEMO1, MEPCE, METTL16, METTL2B, METTL4, MGAM2, MGARP, MGAT2, MICB, MICU1, MIDEAS, MIDN, MIF4GD, MILR1, MINDY1, MINDY2, MIOS, MISP3, MKNK2, MLH3, MLLT11, MLXIPL, MMACHC, MMEL1, MMS19, MND1, MOB1A, MOB3A, MOG, MORN3, MORN4, MPHOSPH9, MPV17L2, MRI1, MROH5, MRPL34, MRPL4, MRPS17, MRPS18B, MRPS21, MRPS34, MRPS7, MRTFA, MSI1, MTA2, MTCH2, MTCL2, MTFR1, MTHFD2, MTLN, MTMR12, MTO1, MTRFR, MUC21, MUC22, MUC6, MVP, MXD1, MYBL1, MYCBP, MYG1, MYL11, MYL6, MYL6B, MYT1L, MZB1, N4BP2, N4BP2L2, NAA15, NAA25, NABP2, NACA, NAIP, NANOS3, NBEAL1, NBPF26, NCOR1, NDC80, NDFIP1, NDUFA1, NDUFA12, NDUFA7, NDUFB3, NDUFC1, NDUFS3, NDUFV2, NEIL1, NEK9, NELFCD, NEMF, NEURL4, NEUROG1, NFAT5, NFE2L1, NFE2L2, NFE2L3, NFKBIA, NFS1, NGRN, NIF3L1, NIPSNAP2, NKRF, NLGN3, NLGN4Y, NLRC4, NMB, NME3, NMNAT1, NMRK2, NOL11, NONO, NOP58, NOSIP, NOTCH2NLR, NPAS1, NPAT, NPC1, NPEPPS, NPFF, NPHP1, NPIPB12, NPIPB13, NR2C1, NR2F6, NR3C1, NRBF2, NRROS, NSD3, NSF, NT5C, NT5C2, NTRK3, NUBP2, NUDT17, NUDT4, NUDT5, NUP107, NUP160, NUP210L, NUP85, NYAP1, OAZ1, OCEL1, OCLN, OCM, OIP5, OLR1, OMG, OOEP, OPA3, OPCML, OR10AC1, OR11H1, OR11H12, OR2H1, OR4F5, OR5AU1, OR6C1, OR6C3, OR6C6, OR6C74, ORAI1, ORAI2, ORC1, ORC2, ORC3, OTUD5, OXA1L, OXTR, P2RY8, P4HTM, PA2G4, PABPC1L, PAGR1, PAIP2, PAK2, PALM3, PAN2, PANK2, PANK4, PATL2, PBLD, PBX4, PCBP1, PCBP2, PCDH11Y, PCLAF, PCMTD2, PDAP1, PDCD4, PDE12, PDE4A, PDE4C, PDE7A, PDS5A, PEAK3, PECAM1, PELI1, PER1, PEX11B, PFAS, PFDN5, PHACTR4, PHAX, PHC3, PHETA1, PHLPP2, PHOSPHO1, PHTF1, PI4K2A, PI4KB, PIAS3, PIAS4, PICALM, PIGL, PIGV, PIGX, PIH1D1, PIK3CA, PIK3CD, PIK3IP1, PIK3R2, PILRA, PILRB, PIM2, PIP5K1A, PKLR, PKN1, PKN3, PLAC8, PLAU, PLCH2, PLCXD1, PLEKHA4, PLEKHJ1, PLEKHM1, PLEKHO1, PLIN2, PLPP5, PLPP7, PLXNA1, PLXNA2, PMEL, PMM2, PMS2, PNMA1, PNN, PNO1, PNRC1, PODNL1, POGZ, POLA2, POLE2, POLG2, POLR2E, POLR2J, POLR2K, POLR3C, POLR3E, POLR3GL, POM121C, POTEG, POTEH, POTEM, POU5F1B, POU6F1, PPIA, PPIG, PPIL3, PPIL4, PPM1B, PPM1E, PPM1N, PPP1CB, PPP1R10, PPP1R15A, PPP1R35, PPP1R3F, PPP1R8, PPP2CA, PPP2R3B, PPP2R3C, PPP4C, PPP6C, PPT1, PPTC7, PPWD1, PQBP1, PRAF2, PRAM1, PRAME, PRB3, PRB4, PRDX1, PRDX3, PRIMA1, PRKACA, PRKAR2A, PRKCI, PRKRIP1, PRMT1, PRMT2, PROB1, PRORP, PRPF3, PRPF38A, PRPF8, PRPH, PRPH2, PRPS1, PRR12, PRR13, PRR23D1, PRR23D2, PRR3, PRRG2, PRRT2, PRSS36, PRSS53, PRSS8, PRUNE1, PRXL2B, PRY, PRY2, PSMA3, PSMA6, PSMB4, PSMD12, PSMD4, PSMD9, PSORS1C1, PSORS1C2, PSPC1, PTAFR, PTBP3, PTEN, PTGER1, PTGES3, PTH2, PTP4A2, PTP4A3, PTPMT1, PTPN12, PTPN22, PTPRC, PTRH2, PURB, PUS10, PVRIG, PXDN, PXT1, PYCARD, PYM1, QPRT, RAB11B, RAB13, RAB1A, RAB30, RAB3A, RAB3D, RAB42, RAB43, RAB5B, RAB8A, RABEPK, RAC1, RAD51C, RAD9B, RANGRF, RAP1B, RAPGEF6, RAPGEFL1, RARS2, RASA2, RASA4B, RASIP1, RAVER1, RB1, RBL1, RBM12, RBM14, RBM14-RBM4, RBM34, RBM39, RBM4, RBM47, RBM4B, RBM8A, RBMS2, RBMX, RBMY1A1, RBMY1B, RBMY1D, RBMY1E, RBMY1F, RBMY1J, RBP7, RBX1, RC3H2, RCC1, RCN3, REEP2, REG1A, REG1B, REL, RELA, RESF1, RFX1, RFX5, RHBDL2, RHEBL1, RHOA, RHOD, RHOF, RHOH, RILP, RILPL1, RILPL2, RIMBP3, RIOK3, RIPOR1, RLF, RLN3, RMC1, RNASEH1, RNASEH2C, RNF10, RNF113A, RNF157, RNF168, RNF19A, RNF216, RNF34, RNF38, RNF4, RNF41, ROM1, ROMO1, RPEL1, RPGRIP1, RPIA, RPL10A, RPL13A, RPL18A, RPL23, RPL26L1, RPL36AL, RPL39, RPL41, RPL9, RPRD2, RPS11, RPS26, RPS27, RPS28, RPS29, RPS4Y1, RPS4Y2, RPS6KA1, RPS6KB1, RPS7, RRAS, RSBN1L, RSL1D1, RSRC2, RTCA, RTN2, RUFY1, RUFY2, RUFY3, RUSC1, S1PR2, S1PR5, SAC3D1, SACK1F, SAE1, SAMD1, SAMD7, SAMHD1, SANBR, SAR1B, SARAF, SASS6, SAT1, SBNO1, SBNO2, SCAF1, SCAI, SCAMP4, SCARF1, SCGB1C2, SCIMP, SCNM1, SCYL1, SDE2, SEC11A, SEC24A, SEC61A2, SEC62, SELENBP1, SEMA4B, SEMA6C, SEPHS2, SEPTIN1, SEPTIN6, SERF1A, SERF1B, SERINC5, SERP1, SERPINC1, SERPINF1, SERPINF2, SERTAD2, SESN2, SET, SETD1B, SETDB1, SEZ6L2, SF3A2, SF3B1, SFPQ, SFXN4, SGPP1, SGSM3, SH2B3, SH2D3A, SHMT1, SHOX, SHROOM1, SIN3A, SIRT1, SIRT6, SKAP1, SKIC2, SKIDA1, SKP1, SLC11A1, SLC16A1, SLC16A5, SLC17A7, SLC1A4, SLC1A5, SLC23A1, SLC24A1, SLC25A15, SLC25A17, SLC25A19, SLC25A20, SLC25A33, SLC25A45, SLC25A6, SLC27A3, SLC2A14, SLC2A3, SLC30A6, SLC35A1, SLC35A2, SLC35A3, SLC35A4, SLC39A1, SLC39A10, SLC39A5, SLC43A2, SLC44A2, SLC5A5, SLC61A1, SLC71A1, SLTM, SLX1A, SLX1B, SMAGP, SMAP2, SMARCC1, SMARCC2, SMCHD1, SMCO1, SMCR8, SMIM14, SMIM33, SMN1, SMN2, SMURF2, SMYD4, SNN, SNRNP35, SNRPD1, SNX11, SNX15, SNX6, SOCS4, SON, SOS2, SOWAHA, SOWAHD, SP1, SP140, SP140L, SP7, SPACDR, SPAG1, SPAG11A, SPAG11B, SPAG4, SPAST, SPATA19, SPATA21, SPATA24, SPC24, SPDYE3, SPDYE5, SPDYE6, SPEF1, SPG11, SPG7, SPMIP10, SPN, SPPL2A, SPPL2B, SPPL2C, SPRY3, SPRYD7, SPSB3, SPTBN2, SRA1, SRGN, SRP54, SRPK2, SRRM1, SRSF11, SRSF12, SRSF7, SRSF9, SRY, SSH2, SSR3, SSUH2, ST13, STAG1, STAG3, STARD3NL, STAT1, STAT3, STAT5A, STEEP1, STH, STING1, STK11, STK17B, STK38, STRN3, STX12, STX4, SULT1A3, SULT1A4, SULT2A1, SUMO1, SUMO2, SUMO4, SUOX, SUSD1, SYCE1, SYT12, SYTL1, SYTL3, SZRD1, TAB2, TAF1, TAF12, TAF8, TAOK1, TAOK2, TARBP2, TARP, TARS2, TAS2R41, TBC1D10B, TBC1D3, TBC1D3B, TBC1D3C, TBC1D3E, TBCC, TBK1, TBL1Y, TBL2, TBX6, TCF7, TCP11L1, TCTA, TCTN1, TDRP, TEAD3, TEFM, TEKT2, TET1, TEX44, TFCP2, TFE3, TGIF2LY, TGS1, THAP2, THAP9, TICAM1, TIGD3, TIMM13, TIMM17B, TIPE2, TLCD2, TLCD3B, TLDC2, TLE2, TLE5, TLE6, TLK1, TMCO2, TMED10, TMEM107, TMEM116, TMEM120B, TMEM123, TMEM156, TMEM160, TMEM191B, TMEM201, TMEM202, TMEM205, TMEM219, TMEM41B, TMEM50B, TMEM52B, TMEM60, TMEM68, TMEM95, TMIE, TMOD4, TMPO, TMPRSS11E, TMPRSS9, TMSB4X, TMSB4Y, TNFAIP3, TNFAIP8, TNFAIP8L2-SCNM1, TNFRSF10C, TNFRSF10D, TNFRSF14, TNFSF14, TNFSF9, TNK1, TNRC6B, TOMM20, TOP3A, TOR1AIP1, TP53I13, TP53INP1, TPM4, TPO, TPTEP2-CSNK1E, TRABD2B, TRAP1, TRAPPC14, TRAPPC6B, TRARG1, TRH, TRIAP1, TRIM13, TRIM69, TRIP10, TRIP4, TRMT13, TRNAU1AP, TROAP, TRPM7, TSC22D4, TSNARE1, TSPAN16, TSPO, TSPY1, TSPY10, TSPY2, TSPY3, TSPY4, TSPY8, TTC12, TTC34, TTC9C, TTLL12, TTLL13, TTYH1, TUBA1A, TUBA1B, TUBA1C, TUBB1, TUBB4A, TUBB8B, TUBD1, TULP1, TULP2, TUT1, TUT4, TXNDC11, TXNIP, TYK2, UBAC2, UBE2A, UBE2B, UBE2K, UBE2L5, UBE2N, UBE2Z, UBE4A, UBE4B, UBR2, UBTD1, UBXN1, UBXN2A, UBXN7, UGDH, UGT2B11, UGT2B17, UGT2B28, UPF2, UPF3A, UPF3B, UQCC3, UQCRHL, UQCRQ, USE1, USF2, USH1C, USHBP1, USP17L1, USP17L10, USP17L11, USP17L12, USP17L13, USP17L15, USP17L17, USP17L18, USP17L19, USP17L2, USP17L20, USP17L21, USP17L22, USP17L3, USP17L4, USP17L7, USP17L8, USP20, USP3, USP34, USP36, USP37, USP4, USP42, USP49, USP50, USP7, USP8, USP9X, USP9Y, UTP3, UTY, VAMP2, VAMP7, VASP, VCL, VCPIP1, VCPKMT, VCY, VCY1B, VEZT, VHL, VIL1, VKORC1, VMP1, VPS26A, VPS29, VPS33A, VPS37D, VPS54, VPS72, WBP4, WDHD1, WDR11, WDR12, WDR45, WDR53, WDR6, WDR73, WDR81, WDR89, WDTC1, WHR1, WNK1, XBP1, XG, XIAP, XPNPEP3, XPO1, YIPF4, YJU2, YJU2B, YME1L1, YPEL1, YPEL3, YTHDF2, YWHAB, YWHAE, YWHAZ, ZBED1, ZBTB26, ZBTB37, ZBTB6, ZBTB7A, ZBTB8B, ZC2HC1C, ZC3H10, ZC3H12D, ZC3H4, ZC3H7A, ZCCHC7, ZCCHC8, ZCWPW1, ZDHHC12, ZEB2, ZFP14, ZFP57, ZFP69B, ZFP82, ZFR, ZFY, ZFYVE9, ZG16, ZGLP1, ZMIZ2, ZMPSTE24, ZMYM1, ZMYM3, ZMYM4, ZMYM5, ZMYND8, ZNF101, ZNF136, ZNF14, ZNF143, ZNF148, ZNF157, ZNF20, ZNF205, ZNF217, ZNF260, ZNF280A, ZNF280B, ZNF346, ZNF414, ZNF433, ZNF48, ZNF506, ZNF555, ZNF556, ZNF564, ZNF566, ZNF57, ZNF609, ZNF625, ZNF639, ZNF646, ZNF668, ZNF687, ZNF688, ZNF69, ZNF700, ZNF705B, ZNF705D, ZNF705G, ZNF709, ZNF747, ZNF763, ZNF764, ZNF768, ZNF77, ZNF771, ZNF774, ZNF785, ZNF786, ZNF844, ZNF850, ZNF878, ZSWIM4

Column: mmc6.xlsx-BrM92-gene
Genes (883): AARS1, ABHD17A, ACAD10, ACOT1, ACOT2, ACOT9, ACTB, ACTL6B, ACTL9, ADAMTSL4, ADAT3, ADGRB1, ADGRL1, ADI1, AFF4, AGBL2, AGER, AGPAT1, AIF1, AK6, AKAP17A, AKIRIN1, ALG1, ALLC, AMELY, AMHR2, AMN1, AMT, ANAPC16, ANAPC7, ANGPTL8, ANHX, ANKRD13A, ANKRD24, ANKRD9, ANXA2R, AP1M1, AP1M2, AP2S1, APOBEC3A, APOBEC3A_B, APOBEC3B, APOD, APOO, ARF4, ARF6, ARHGAP35, ARHGDIG, ARID4B, ARNT, ARPC3, ARRDC5, ASCC1, ASF1B, ASL, ASMT, ASMTL, ASTN1, ATF6B, ATG4D, ATP5IF1, ATP6V1G2, B3GAT1, B3GNT4, BAG6, BAZ1A, BCAT2, BFAR, BIK, BPY2, BPY2B, BPY2C, BRAP, BRD2, BRINP2, BTBD2, BTG1, C10orf62, C16orf89, C19orf67, C1QTNF4, C2, C2orf42, C3orf62, C4A, C4B, C4B_2, C6orf15, CAMLG, CAVIN1, CBX3, CBX6, CCL18, CCL3, CCL3L1, CCL3L3, CCL4, CCL4L1, CCL4L2, CD200, CD2BP2, CD320, CD99, CDC16, CDC37, CDK2AP1, CDKL3, CDKN2D, CDSN, CDY1, CDY1B, CDY2A, CDY2B, CELF1, CELF4, CEP20, CERS2, CFAP210, CFB, CFL2, CGAS, CHAMP1, CHGA, CHMP2A, CIART, CIB3, CKAP2, CLEC7A, CLIP1, COLEC11, COMMD3, COQ10B, COQ5, COX20, COX6A1, CPNE1, CRB3, CRCT1, CREB3L3, CREBL2, CRIP1, CRLF2, CSE1L, CSF2RA, CSNK1G2, CST1, CST4, CT45A1, CT45A2, CT45A3, CT45A5, CT45A6, CT45A7, CT45A8, CT45A9, CTNNBIP1, CTSK, CTXND2, CXorf58, CYP20A1, CYP21A2, CYP2E1, CYTIP, DAZ1, DAZ2, DAZ3, DAZ4, DCAF12, DCAF15, DCTPP1, DDIT4, DDX11, DDX39B, DDX3X, DDX3Y, DDX43, DEFB4B, DEGS1, DENND1C, DHRSX, DIABLO, DNAAF2, DNAJB12, DNAJC28, DNAJC8, DOCK6, DPF2, DPPA5, DPY30, DUX4, DXO, DYNC2I2, DYNLL1, EAPP, EBI3, ECM1, EDEM2, EEA1, EEF1A1, EEF2KMT, EGFL8, EHMT2, EIF1AY, EIF2S3, EIF4H, EPHB4, EPO, ETFBKMT, ETFRF1, ETV7, EVPLL, EXOSC6, EZR, FAM135B, FAM177A1, FAM180B, FAM216A, FAM234A, FAM32A, FAM78A, FAM90A26, FASTKD1, FBXL18, FBXO28, FCF1, FCGR2A, FCGR3A, FDPS, FEM1A, FGF21, FGFR1OP2, FKBPL, FKRP, FNBP4, FOS, FOSB, FRG2, FRG2B, FRMD8, FSCN1, FUT1, GABARAPL1, GDF9, GFI1, GGPS1, GGTLC2, GIGYF1, GJA9, GMEB1, GNB2, GOLGA6L1, GOLGA6L22, GOLGA8A, GOLGA8B, GOLPH3L, GP2, GPN3, GPR160, GPR19, GPR4, GPSM3, GPX1, GRIPAP1, GRSF1, GSPT1, GTF2I, GTPBP6, H2AZ2, H3-5, H3-7, HBA1, HBA2, HBM, HBQ1, HBZ, HEATR4, HINT1, HLA-B, HLA-DMA, HLA-DMB, HLA-DOA, HLA-DOB, HLA-DPA1, HLA-DPB1, HLA-DQB2, HLA-F, HLA-G, HMGB4, HNRNPA2B1, HNRNPCL2, HNRNPCL3, HNRNPCL4, HNRNPU, HOGA1, HSFY1, HSFY2, HSH2D, HSPA6, HVCN1, HYCC2, IFI30, IFNGR2, IGLL5, IHO1, IL27RA, IL31, IL3RA, IL9R, INSR, IPO7, ISX, ITGAL, ITM2B, IZUMO1, JMJD1C, KANK2, KANK3, KBTBD4, KCND1, KCTD20, KDM2B, KDM5D, KEAP1, KHDC3L, KLHDC1, KLHDC2, KLHL15, KLHL41, KLLN, KLRB1, KRI1, LAT2, LCE2C, LCE2D, LCE3A, LCE3B, LCE3C, LCE3D, LCE3E, LCE5A, LDHA, LDLR, LEAP2, LGALS9C, LIMA1, LINGO3, LITAF, LMNB2, LOC110384692, LPCAT4, LRRC43, LRRC9, LSM7, LST1, LTA, LTB, LUC7L, LYRM7, LZIC, MAP2K2, MAS1L, MBD3L1, MCAT, MCCD1, MCL1, MCMDC2, MED18, MEPCE, METAP2, METTL4, MGARP, MGAT2, MICA, MICB, MICU1, MISP3, MKNK2, MMS19, MND1, MOB2, MOG, MORN3, MORN4, MPV17L2, MRGPRE, MRGPRG, MRPS21, MTCH2, MTO1, MTRFR, MUC2, MUC20, MUC6, MYCBP, MYL11, MYOM2, MZB1, MZF1, N4BP2, NAA15, NAGPA, NBEAL1, NCF1, NCR3, NDC80, NDUFA7, NDUFB3, NDUFC1, NDUFS3, NDUFS5, NELFE, NEMF, NEU1, NFAT5, NFE2L3, NFKBIL1, NFS1, NIF3L1, NKRF, NLGN4Y, NLRC4, NMUR1, NOP10, NOTCH4, NPIPB15, NPTXR, NPY4R2, NUTM1, NYAP1, OAZ1, OLR1, OOEP, OPA3, OPN1LW, OPN1MW, OPN1MW2, OPN1MW3, OR11H2, OR2B3, OR2G6, OR2H1, OR2J1, OR2J2, OR2J3, OR2T10, OR2T11, OR2T2, OR2T29, OR2T3, OR2T34, OR2T35, OR2T5, OR2Z1, OR4C11, OR4C15, OR4C16, OR4C45, OR4C6, OR4F15, OR4F16, OR4F17, OR4F29, OR4F3, OR4F5, OR4F6, OR4K2, OR4K3, OR4M1, OR4M2, OR4N2, OR4N4, OR4P4, OR4Q3, OR4S2, ORAI1, ORC2, P2RY8, PAIP2, PAK2, PALM3, PBX2, PCBP1, PCDH11Y, PCLAF, PDE12, PDE4A, PDE4C, PDIA2, PDIA4, PDS5A, PEAK3, PGBD2, PHACTR4, PHAX, PHC3, PI4K2A, PIK3CD, PIK3R2, PILRA, PILRB, PIM2, PIWIL1, PKLR, PKN3, PLA2G10, PLCXD1, PLEKHA4, PLEKHM1, PLIN3, PLPP7, PMAIP1, PNRC1, POLE2, POP7, POTEB, POTEB2, POTEB3, POTED, POTEM, POU5F1, POU5F1B, PPIA, PPIG, PPIL3, PPM1N, PPP1R15A, PPP1R35, PPP1R8, PPP2CA, PPP2R3B, PPP2R3C, PPP6C, PPT2, PPTC7, PQBP1, PRAME, PRAMEF13, PRAMEF18, PRAMEF22, PRAMEF25, PRAMEF26, PRAMEF27, PRAMEF5, PRAMEF8, PRAMEF9, PRH1, PRH1-TAS2R14, PRH2, PRKACA, PRMT2, PRORP, PRPF3, PRR11, PRRC2A, PRRT1, PRY, PRY2, PSMB8, PSMB9, PSMD7, PSMD9, PSORS1C1, PSORS1C2, PTPMT1, PTRH2, PURB, PUS10, PXT1, QPRT, RAB3A, RAB3D, RAB42, RAB8A, RAD51C, RAD9B, RAP1B, RAPSN, RASIP1, RBM12, RBM34, RBM39, RBMY1A1, RBMY1B, RBMY1D, RBMY1E, RBMY1F, RBMY1J, RBP7, RBX1, RCC1, REG3A, RESF1, RFC2, RFX1, RGS10, RGS11, RHBDL2, RHOA, RHOF, RIOX1, RLF, RLN3, RNASEH1, RNF157, RNF168, RNF34, RNF5, ROMO1, RPA3, RPIA, RPL36AL, RPRD2, RPS28, RPS4Y1, RPS4Y2, RPS7, RSL1D1, RSRC2, RTN2, RUSC1, S1PR5, SAE1, SAMD1, SAMHD1, SAR1B, SASS6, SAT1, SCAI, SCAMP4, SEC24A, SEPHS2, SEPTIN1, SERPINA11, SERPINA9, SERTAD2, SESN2, SET, SETD1B, SETD3, SETDB1, SF3B1, SFPQ, SFTPA1, SGPP1, SHMT1, SHOC1, SHOX, SHROOM1, SIRPG, SIRT6, SKAP1, SKIC2, SLC16A1, SLC1A5, SLC23A1, SLC25A23, SLC25A43, SLC25A45, SLC25A5, SLC25A6, SLC27A5, SLC2A14, SLC30A6, SLC35A2, SLC35A3, SLC44A2, SLC44A4, SLC71A1, SMCHD1, SMCO1, SMCR8, SMG8, SMIM14, SNN, SOS2, SOWAHA, SOWAHD, SP1, SP7, SPACDR, SPAG4, SPAST, SPATA19, SPC24, SPMIP10, SPN, SPPL2B, SPRY3, SRP54, SRPK2, SRSF12, SRSF9, SRY, SSUH2, STARD3NL, STK38, STRN4, STX12, SYCE1, SYTL3, TAF12, TAF9, TAP1, TAP2, TARP, TARS2, TAS2R14, TAS2R19, TAS2R20, TAS2R31, TAS2R43, TAS2R46, TAS2R50, TBC1D10B, TBC1D3, TBC1D3B, TBC1D3C, TBC1D3E, TBL1Y, TCF19, TCF24, TCTA, TCTN1, TEDC1, TEX28, TFE3, TGIF2LY, TICAM1, TIGD3, TIMM13, TIMM17B, TKTL1, TLDC2, TM4SF19, TM7SF3, TMCO2, TMED10, TMEM120B, TMEM121, TMEM160, TMEM201, TMEM202, TMEM205, TMEM35B, TMEM41B, TMEM50B, TMEM52B, TMLHE, TMPRSS11E, TMPRSS9, TMSB4Y, TNF, TNFSF9, TNRC18, TNXB, TOMM20, TOP3A, TPM4, TPO, TPTE, TRABD2B, TRIAP1, TRIM28, TRIP4, TRMT13, TRNAU1AP, TRPM7, TSC22D4, TSPAN16, TSPO, TSPY1, TSPY10, TSPY2, TSPY3, TSPY4, TSPY8, TTC27, TTLL12, TUBB4A, TUBB8B, TUBD1, TUBGCP5, TULP2, TXNDC11, UBAP2, UBE2A, UBE2K, UBE2L5, UBE2M, UBR2, UBTD1, UBXN7, UGT2B17, UMAD1, UMOD, UPF3A, UQCRQ, USP17L1, USP17L10, USP17L11, USP17L12, USP17L13, USP17L15, USP17L17, USP17L18, USP17L19, USP17L20, USP17L21, USP17L22, USP17L4, USP34, USP4, USP44, USP50, USP8, USP9Y, UTY, VAMP7, VASP, VCPKMT, VCY, VCY1B, VMP1, VPS29, VPS33A, VPS36, WHR1, WNK1, XG, XPO1, YIPF4, YJU2, ZAN, ZBED1, ZBTB12, ZBTB45, ZBTB7A, ZC3H4, ZC3H7A, ZCCHC8, ZDHHC12, ZER1, ZFP37, ZFP57, ZFY, ZMIZ2, ZMYM1, ZMYM5, ZMYM6, ZNF10, ZNF132, ZNF136, ZNF140, ZNF148, ZNF20, ZNF217, ZNF268, ZNF280A, ZNF280B, ZNF324, ZNF324B, ZNF446, ZNF48, ZNF556, ZNF558, ZNF57, ZNF584, ZNF585A, ZNF585B, ZNF609, ZNF625, ZNF688, ZNF692, ZNF705G, ZNF747, ZNF764, ZNF768, ZNF77, ZNF771, ZNF785, ZNF786, ZNF844, ZNF891
